Paper: PMC12706724
Source: Rummagene, which extracts columns of genes from supplementary tables. Genes are given as human symbols even where the study used another organism, and not in the table's order.

Column: RA-015-D5RA09492E-s001.pdf-2-C7
Genes (13): C2 C3 C4A C5 C6 C7 CKLF MIEN1 NUCLEOLIN POLR3F POLR3G POLR3H SUPT20H

Column: RA-015-D5RA09492E-s001.pdf-2-C2
Genes (12): C2 C3 C4A C5 C6 C7 CD82 MIEN1 NUCLEOLIN PLAC8 POLR3F POLR3H

Column: RA-015-D5RA09492E-s001.pdf-2-C1
Genes (10): C2 C3 C5 C6 CD82 MIEN1 NUCLEOLIN PLAC8 POLR3F TBL1XR1
